Paper: PMC3012675
Gene lists read by software from the paper's tables and supplementary files (Rummagene). Names were converted to human gene symbols, whatever the organism studied; row order is not kept.

Column: 1471-2105-11-578-S2.XLS-Sheet1-Gene
Caption: The Table S1 in Additional file **2**  Additional file 2Table S1. Table in Excel format that summarizes the results of the predictions for each of the datasets  Click here for file
Genes (35): ABLIM1, ANK3, ASAH1, ATL2, ATP2A2, ATP2B4, BIN1, BPTF, CD55, CLASP2, CLTB, EHMT2, IDE, LIFR, MARCHF6, MICAL2, MPZL1, NLGN4Y, NRCAM, PARP2, PICALM, PKM, REPS1, SIPA1L1, SLC15A4, SNX13, SORBS2, SPTBN1, STRA6, SUN1, TJP1, TRAF3IP2, VPS13C, VPS39, WNK1
